Paper: PMC13639735
Gene lists read by software from the paper's tables and supplementary files (Rummagene). Names were converted to human gene symbols, whatever the organism studied; row order is not kept.

Column: mmc1.docx-0-Gene
Genes (7): IL6 CCL5 CX3CL1 CCL2 GAPDH ICAM1 SELE
